Paper: PMC12324277
Gene lists read by software from the paper's tables and supplementary files (Rummagene). Names were converted to human gene symbols, whatever the organism studied; row order is not kept.

Column: nihpp-2025.07.29.667484v1.nxml-Table_1-Unnamed_0
Genes (29): ARL6IP4, BAG6, COA8, CPNE1, DMAC2, ERAP2, ERCC1, GRB10, HLA-B, HYAL3, LPP, LTBP4, M6PR, NOD1, OASL, PARP12, PROCR, PSORS1C1, RAB8B, RBM23, RER1, RMDN1, RSPRY1, SH3YL1, STXBP4, THOC5, TMEM91, TSPAN4, UAP1
